Paper: PMC10337770
Gene lists read by software from the paper's tables and supplementary files (Rummagene). Names were converted to human gene symbols, whatever the organism studied; row order is not kept.

Column: SC-014-D3SC01202F-s001.pdf-1-S6
Genes (8): RPS13 FAU HTR1E RPS26 RPS29 RPS18 RPS25 RPS21
